Paper: PMC4748230
Gene lists read by software from the paper's tables and supplementary files (Rummagene). Names were converted to human gene symbols, whatever the organism studied; row order is not kept.

Column: ncomms10703-s3.docx-0-ID
Caption: Supplementary InformationSupplementary Table 7
Genes (66): LGALS1, DCN, IGF2, A2M, KLK6, COL1A1, LCN2, RNASE1, GRN, ANXA2, SERPINB1, IL32, CXCL8, PLAT, KLK7, LAMB3, MUC20, MUC1, PLAU, TIMP1, CCL20, FN1, SLPI, FSTL1, ANXA1, LAMC2, APOL1, LAMC1, TNF, CLU, LUM, SPARC, CXCL2, IGFBP5, MFAP2, SERPING1, SPP1, KLK10, B2M, CHI3L1, IL1RN, CP, LGALS3BP, GPX3, PRSS8, SERPINE1, C3, LAMA3, PNOC, COL1A2, WFDC2, MMP10, EDN1, CXCL10, IGFBP3, IL1B, CXCL3, HP, RSPO1, MDK, CFI, CFB, CXCL1, SERPINA1, COL3A1, MMP7

Column: ncomms10703-s3.docx-0-Gene_Symbol
Caption: Supplementary InformationSupplementary Table 7
Genes (69): SERPINE1, CHI3L1, IGFBP3, COL1A1, CCL20, A2M, CCL4, CFI, SLPI, CXCL1, CXCL8, GPX3, MMP10, PLAU, HP, LGALS3BP, LCN2, IGFBP5, IL1RN, LAMC2, COL3A1, SPON1, LAMB3, SERPINB1, MDK, RSPO1, APOL1, MUC1, EDN1, CXCL3, MFAP2, RNASE1, SPP1, PLAT, KLK6, KLK7, CLU, LGALS1, CP, PNOC, TNF, IL1B, CCL3, SERPINA1, CXCL2, KLK10, PRSS8, IL32, SERPING1, COL1A2, ANXA1, B2M, LAMA3, C3, TIMP1, LUM, LAMC1, ANXA2, WFDC2, FN1, GRN, SPARC, MUC20, CFB, DCN, CXCL10, MMP7, IGF2, FSTL1

Column: ncomms10703-s4.docx-0-ID
Caption: Supplementary InformationSupplementary Table 8
Genes (183): PLTP, SLC40A1, ERGIC3, LMBRD1, TM9SF2, CNOT1, CLDND1, HLA-C, HLA-B, SCAMP2, SLC35F2, SLC34A2, SLC30A7, OCLN, TMEM258, CLDN4, IFI6, TNFRSF12A, TMBIM6, PSEN1, BSG, SERINC1, PDZK1IP1, TMPRSS4, SCAMP3, YIPF3, REEP5, CD46, IFITM1, HLA-DRB1, IFITM2, TMEM208, EFNA1, MAL2, HLA-DPA1, TFRC, AXL, HACD3, HIGD1A, TCTN3, CD83, CLDN6, CLDN7, SERINC3, APOL2, TMCO1, ATP1A1, RNF19A, MALL, ATL3, CAV1, DAD1, HLA-A, CCR7, LEPROT, TMEM230, ETNK1, S100A10, NCSTN, TMEM14C, SLC25A5, RHBDD2, SARAF, EMP2, SLC12A2, CD44, BLCAP, SLC39A1, CLDN16, TMEM43, MUC20, ADAM9, TMEM179B, SYNGR2, PERP, ALOX5AP, SDCBP, PNKD, PTPRS, MAGT1, MYADM, CD63, GPR183, STOM, PTPRF, F11R, TMED2, SPINT2, TM9SF4, SLC20A1, SLC44A4, VAPA, TMEM205, TMEM50A, SORL1, GPRC5A, TMEM219, EPCAM, HLA-DRB5, CDH6, CDH1, TMEM87A, SFT2D2, TMED10, TM4SF1, CLDN10, TACSTD2, TMEM9, ABCA1, SLC44A2, SYPL1, STT3A, BCAP31, HLA-DMA, MUC1, CDCP1, HIGD2A, CD81, SLC38A1, LDLR, CD9, EMP1, CD82, SLC3A2, M6PR, TMBIM1, CLDN1, EPHA2, YIPF6, CD14, INSR, ELOVL5, FAM162A, FNDC3B, HM13, IFNGR1, COL3A1, APOL1, CNIH4, HLA-DPB1, SLC38A2, ICAM1, SLC2A1, CD47, CMTM6, IFITM3, SLC39A11, ATP2B4, AIG1, SLC29A1, PLAUR, CXADR, ATP1B1, FOLR1, TMEM33, SDC4, CD74, CD164, ADAM10, TMEM176B, CD69, PIGR, TSPAN6, IFNAR1, UPK1B, TMEM106C, TSPAN3, TSPAN14, LAPTM4B, ACP1, CD59, TMEM14B, PTGFRN, GPNMB, IFI27, SUSD6, ITGB8, RPN2, ITGB1, SLC2A3, PSENEN, TSPAN1, TMEM59

Column: ncomms10703-s4.docx-0-Gene_Symbol
Caption: Supplementary InformationSupplementary Table 8
Genes (185): SCAMP3, EMP1, TMBIM6, COL3A1, IFITM1, CMTM6, CD14, MAL2, SLC3A2, SDCBP, SLC44A2, ETNK1, ERGIC3, EPHA2, PTGFRN, FOLR1, HLA-A, SLC30A7, HLA-C, MAGT1, TSPAN3, SLC35F2, CDH1, TM9SF2, TSPAN6, SERINC3, SDC4, TMED10, EMP2, GPRC5A, PLAUR, ICAM1, ITGB8, C5orf15, TMEM208, CDCP1, TMEM59, CD47, CD81, ALOX5AP, CLDND1, RPN2, FAM162A, VAPA, REEP5, PLTP, CD59, BCAP31, CNIH4, BSG, SYNGR2, ATP1B1, TMBIM1, TCTN3, HLA-DRB1, HACD3, NCSTN, SUSD6, MALL, SLC12A2, SLC38A1, M6PR, TMEM258, TM4SF1, CD69, ITGB1, PNKD, CCR7, CLDN7, TMEM50A, ACP1, TMEM179B, LMBRD1, CNOT1, PSENEN, HLA-DPB1, TMED2, HM13, TMPRSS4, CLDN1, ITM2B, MUC20, CAV1, ABCA1, STOM, RNF19A, CD83, ELOVL5, HLA-DPA1, CLDN10, IFITM3, PTPRF, INSR, TMEM9, SLC39A1, AXL, CLDN4, TMEM219, SCAMP2, TMEM230, IFI6, TACSTD2, UPK1B, LAPTM4B, TMEM87A, BLCAP, PDZK1IP1, CDH6, CD44, TMCO1, CD63, GPNMB, RHBDD2, HLA-DRB5, SLC40A1, SLC44A4, SLC29A1, CLDN6, TFRC, AIG1, DAD1, TMEM176B, SORL1, SLC20A1, HLA-B, HLA-DMA, SLC25A5, LDLR, TSPAN14, GPR183, SLC39A11, F11R, LEPROT, ADAM10, TMEM14C, STT3A, ADAM9, EFNA1, MUC1, HIGD1A, CD82, SARAF, YIPF3, IFI27, PIGR, CD164, HIGD2A, SLC2A3, EPCAM, PERP, TMEM106C, IFNAR1, TSPAN1, TMEM43, SYPL1, YIPF6, TM9SF4, TMEM14B, ATP1A1, S100A10, TMEM33, CD9, ATP2B4, SLC38A2, TNFRSF12A, SERINC1, MYADM, CXADR, ATL3, SLC2A1, CLDN16, IFNGR1, IFITM2, APOL1, TMEM205, SLC34A2, OCLN, PSEN1, FNDC3B, SPINT2, CD74, PTPRS, APOL2, CD46, SFT2D2

Column: ncomms10703-s1.docx-0-Gene
Caption: Supplementary InformationSupplementary Table 4
Genes (15): MTF1, MGST3, VDAC1, ABCB1, SLC31A1, ABCC4, ATP7B, ABCC3, ABCC2, ABCC6, GCSH, ABCC1, MT1H, ATP7A, ABCC5

Column: ncomms10703-s2.docx-0-Gene
Caption: Supplementary InformationSupplementary Table 5
Genes (9): BECN1, ATG10, ULK1, ATG13, ATG12, ATG7, ATG14, ATG4A, IFNG
